Paper: PMC11935532
Source: Rummagene, which extracts columns of genes from supplementary tables. Genes are given as human symbols even where the study used another organism, and not in the table's order.

Column: v1.xml-TABLE_I-Brand_1
Genes (10): C4A, F3, SLC10A4, C3, PROZ, CD1A, F7, CD4, SLC25A5, F8
